Paper: PMC12692327
Gene lists read by software from the paper's tables and supplementary files (Rummagene). Names were converted to human gene symbols, whatever the organism studied; row order is not kept.

Column: ijms-26-11716.nxml-Table_1-Gene_Name
Genes (8): BAX, DDIT3, PIK3CA, BCL2, HMOX1, OPA1, GCLC, AKT1
